Gene lists read by software from the paper's tables and supplementary files (Rummagene). Names were converted to human gene symbols, whatever the organism studied; row order is not kept.

Genes (10): AKT1, ALB, CASP3, EGFR, HSP90AA1, MAPK8, MMP9, PTGS2, SIRT1, SRC
Column: 41420_2024_Article_1835.nxml-Table_3-Target

Paper: PMC10866869
